Paper: PMC12081665 (part 1 of 7)
Source: Rummagene, which extracts columns of genes from supplementary tables. Genes are given as human symbols even where the study used another organism, and not in the table's order.

Column: 44321_2025_221_MOESM3_ESM.xlsx-Down_UOK109-Gene_name
Genes (746): ABCD3, ABHD13, ABHD17C, ABHD6, ACBD3, ACBD5, ACOT11, ACP5, ACSS1, ACTR5, ADAD2, ADAM7, ADGRB1, AGFG2, AGXT2, AHNAK2, AKIRIN1, AKT1, ALDH5A1, ALG10, ALG10B, ALOXE3, ALS2, ALX4, AMDHD2, AMN, ANGPTL2, ANKFY1, ANKRD6, ANO5, AP3M2, APC, APLN, ARAP3, ARHGAP22, ARID5A, ARL6, ARL6IP6, ARRB2, ASAH1, ASB9, ASIP, ASPNAT, ASTE1, ATAD2, ATAD5, ATF2, ATG2B, ATP13A3, ATP1A3, ATP6V0D2, ATP6V0E2, ATP6V1C1, AURKB, AVPI1, B3GNT2, B4GALNT3, BACE1, BAK1, BAZ1B, BCAS4, BCCIP, BCO1, BDH1, BEND3, BHLHE41, BIRC5, BLOC1S3, BMPR1B, BRI3, BRI3BP, BTBD3, BTBD6, BTK, C18orf54, C19orf12, C1R, C1orf21, C2CD3, C4orf46, C5orf22, C7orf57, CABLES2, CALML4, CAMK1, CAMK4, CAMKK1, CAMSAP2, CAPN2, CARS2, CASS4, CAST, CBFB, CCDC136, CCDC43, CCDC78, CCND1, CCP110, CCSER1, CCT2, CDC45, CDC6, CDCA7L, CDHR1, CDK15, CDK4, CDON, CDT1, CELF2, CENPA, CENPI, CENPK, CENPM, CENPP, CEP19, CFAP410, CFAP61, CHAC2, CHAF1A, CHORDC1, CHPT1, CHRD, CHRM4, CIPC, CISD2, CKAP2L, CLDN14, CLDND1, CLGN, CLN6, CNKSR2, CNNM1, CNNM2, CNTN3, COL28A1, CORO1C, CPA6, CPEB1, CPEB3, CRACD, CRACR2B, CRISPLD1, CRY1, CRYAB, CTSF, CXADR, CXCL12, CYP17A1, CYP2C9, CYP2U1, CYP3A4, CYP3A7, DAGLA, DCHS2, DCK, DCLK2, DDC, DDHD1, DDIT4L, DEFB1, DEXI, DFFA, DHRS9, DIRAS2, DLGAP1, DLX2, DMBX1, DMRT1, DNAH2, DOK4, DOK7, DPY19L2, DR1, DSCC1, DTL, DTNBP1, DUOXA1, DUSP19, DUSP6, DUSP8, DUSP9, DVL2, DYNC2H1, DYRK3, E2F2, E2F8, EEF2K, EFR3B, EGR1, EIF4E3, EIF5A2, ELOC, ELOVL4, EML5, EMP2, ENO2, ENPP4, ENTHD1, EPHA4, EPHA5, EPOR, EPS15L1, EVI5, EXOSC3, F3, FAM114A1, FAM117B, FAM124A, FAM13C, FAM161A, FAM171B, FAM222A, FAM241B, FAM53B, FAM81A, FAM86B1, FAM89A, FANCB, FANCE, FAR1, FAXC, FBLN2, FBXL16, FBXL7, FBXO10, FBXO27, FBXW2, FGF2, FLCN, FN3KRP, FNDC4, FOSB, FOXRED2, FREM2, FRRS1, FRY, FSTL3, FUT9, FZD1, G0S2, GAB1, GALM, GALNT18, GBX2, GCKR, GCNT4, GDA, GDPD3, GEM, GINS2, GINS4, GIPR, GJA3, GK, GLE1, GLIS1, GLS, GM2A, GMPR, GNAL, GNE, GNG2, GOPC, GPBAR1, GPD2, GPER1, GPNMB, GPR146, GPR156, GPR157, GPR161, GPR52, GPRASP3, GPRC5A, GPRIN3, GRB14, GREB1, GRHL1, GRHPR, GSR, GUCY1A1, GUCY1B1, GXYLT1, GYG1, H1-1, H2AC21, H2BC13, H2BC14, H2BC18, H2BC3, H3C1, H3C11, H3C12, H3C2, H4C1, H4C2, H4C8, HABP2, HAGHL, HAUS3, HERC1, HES2, HNF4A, HNRNPA0, HNRNPF, HRH2, HS2ST1, HS3ST1, HS6ST1, HSBP1L1, HSD17B14, HSD3B7, HSPA14, HTR3A, HYCC2, ICOSLG, IFIT2, IGDCC3, IGFBP1, IKZF5, IMPA2, INPP5E, INSYN2A, IP6K3, IQGAP2, IQSEC1, IRF2BPL, IRX2, IRX3, IRX6, ISG20, ITGAX, ITGBL1, ITK, ITPK1, ITPKB, ITPR1, JAZF1, KBTBD8, KCNH2, KCNIP3, KCNIP4, KCNJ12, KCNK9, KCTD5, KHK, KIT, KLHL21, KLHL4, KLHL8, KPNA3, KREMEN2, KRT222, LAGE3, LAMA1, LCOR, LCORL, LDLRAD3, LEPROTL1, LGI3, LIN7C, LIN9, LINS1, LMX1B, LRCH2, LRRC4, LRRC58, LRRC75A, LRRC8C, LSM5, LUZP2, LYPD6, LYSET, MAN1A1, MAP2K6, MAPRE2, MAST1, MAT1A, MCF2L, MCIDAS, MCM10, MCM2, MCM4, MCM5, MCM6, MCM7, MCOLN1, MED12L, MED21, MED30, MEI1, MELTF, MFSD1, MFSD2A, MID1IP1, MID2, MIOX, MIS18A, MMD, MMGT1, MMP1, MMS22L, MOB1A, MREG, MSH2, MSH6, MTFR2, MTPAP, MTRR, MTURN, MYLK, MYO18A, MYO7B, MZT1, NAA16, NAA50, NAB2, NCS1, NECAB1, NEMP1, NEMP2, NEURL1, NIM1K, NIPA1, NMRK2, NPBWR1, NPFFR2, NR1D1, NR1D2, NR1H4, NRGN, NSL1, NXPE3, OLFML2A, ONECUT1, ORC1, ORC5, OSBPL6, OSGIN1, OTUD1, OXCT1, P2RX5, PABIR1, PAQR5, PARD6B, PARM1, PAX2, PBK, PCDH1, PCDH20, PCGF1, PCYT1B, PDE1B, PDE7A, PDIA6, PDIK1L, PDP2, PDZRN3, PELI2, PEPD, PER1, PER3, PFKFB3, PGR, PHC3, PHEX, PHF13, PHF7, PHLDA1, PIERCE1, PIGA, PIK3AP1, PIM1, PIM3, PKIB, PLCD1, PLCL1, PLD6, PLEKHA6, PLEKHM1, PLEKHO1, PLK4, PLPPR5, PNLIPRP3, PNPLA7, POLR3K, POPDC3, PPARGC1A, PPIF, PPME1, PPP1CC, PPP1R16B, PRKAG2, PRKAR2B, PRKCH, PRLR, PRMT2IP, PRR5, PRR5L, PRSS35, PTEN, PTGES, PTP4A3, PTPN11, PTPN22, PTPRJ, PYGO1, RAB32, RAB36, RAB38, RAB3IL1, RAB7A, RAD51AP1, RAD54L, RAD9A, RADX, RAET1E, RALGDS, RASGRP3, RBBP4, RBL1, RDH10, RDM1, RECQL4, RELT, REPS1, REST, RFC3, RFC5, RGS22, RHOBTB2, RIF1, RIMBP2, RMC1, RNASEL, RNF125, RNF166, RNFT2, RORA, RPP25, RPS6KA5, RRAGD, RRM2, RSBN1L, RSPO3, RTKN2, RTL9, RTN4R, RTN4RL2, SALL1, SALL2, SAMD11, SAMD8, SBF1, SCARB1, SCIN, SEC23B, SEMA3D, SEPHS2, SEPTIN3, SERAC1, SH3BP5, SH3PXD2A, SH3PXD2B, SH3RF3, SHANK1, SHISA3, SHPK, SIVA1, SKIDA1, SLAMF7, SLBP, SLC10A2, SLC12A9, SLC15A4, SLC16A7, SLC17A3, SLC19A1, SLC19A2, SLC19A3, SLC20A1, SLC22A11, SLC23A2, SLC25A10, SLC25A16, SLC25A18, SLC25A25, SLC25A30, SLC25A48, SLC25A51, SLC26A1, SLC29A1, SLC2A2, SLC30A4, SLC30A9, SLC37A2, SLC38A6, SLC3A1, SLC43A3, SLC44A4, SLC45A2, SLC47A1, SLC51B, SLC5A10, SLC60A2, SLC61A1, SLC6A12, SLC6A15, SLC6A6, SLC6A8, SLC9A9, SLCO4A1, SLCO5A1, SLITRK5, SMIM1, SMTNL2, SNAPIN, SOCS3, SORBS3, SORD, SOX6, SPG21, SPIN4, SPINK1, SPNS1, SPRING1, SPSB1, SRC, SRPX, ST3GAL1, ST3GAL4, STAMBPL1, STARD5, STEAP2, STK39, STOM, STRIP2, SUCLA2, SUCNR1, SUDS3, SUN3, SV2B, SYNM, SYT3, SYT7, TAGAP, TAL1, TANGO2, TBC1D14, TBC1D30, TBX2, TBXAS1, TCN2, TEX15, TEX2, TGFBR3, THBS2, THOC7, THUMPD3, TIMM8A, TIPIN, TK1, TM4SF18, TM4SF19, TMED7, TMEM192, TMEM201, TMEM255A, TMEM273, TMEM33, TMEM38B, TMEM65, TMEM70, TMPPE, TMT1A, TMT1B, TMTC3, TNFAIP6, TNFRSF11A, TNK2, TNS2, TOB1, TOGARAM2, TOMM40, TONSL, TOR3A, TP53INP1, TP73, TPPP, TRIM3, TRIM63, TRIM71, TRPA1, TRPV2, TSEN2, TSPAN17, TUB, TUBB2A, TUBB2B, TVP23B, TXN, UAP1L1, UBE2D1, UBE2R2, UBE2S, UBE2U, UBTD2, UCK1, UGT8, ULK3, USF2, USP2, USP37, UST, VPS18, WDR76, WDSUB1, WDTC1, WHRN, XRCC2, XTBD1, YAP1, YWHAE, ZDHHC7, ZIC5, ZNF141, ZNF25, ZNF280B, ZNF367, ZNF385D, ZNF441, ZNF483, ZNF488, ZNF507, ZNF57, ZNF620, ZNF678, ZNF680, ZNF681, ZNF695, ZNF703, ZNF705A, ZNF714, ZNF775, ZNF90, ZP1

Column: 44321_2025_221_MOESM3_ESM.xlsx-Down_UOK109-Ensembl_Gene_ID
Genes (735): ABCD3, ABHD13, ABHD17C, ABHD6, ACBD3, ACBD5, ACOT11, ACP5, ACSS1, ACTR5, ADAD2, ADAM7, ADGRB1, AGFG2, AGXT2, AHNAK2, AKIRIN1, AKT1, ALDH5A1, ALG10, ALG10B, ALOXE3, ALS2, ALX4, AMDHD2, AMN, ANGPTL2, ANKFY1, ANKRD6, ANO5, AP3M2, APC, APLN, ARAP3, ARHGAP22, ARID5A, ARL6, ARL6IP6, ARRB2, ASAH1, ASB9, ASIP, ASPNAT, ASTE1, ATAD2, ATAD5, ATF2, ATG2B, ATP13A3, ATP1A3, ATP6V0D2, ATP6V0E2, ATP6V1C1, AURKB, AVPI1, B3GNT2, B4GALNT3, BACE1, BAK1, BAZ1B, BCAS4, BCCIP, BCO1, BDH1, BEND3, BHLHE41, BIRC5, BLOC1S3, BMPR1B, BRI3, BRI3BP, BTBD3, BTBD6, BTK, C18orf54, C19orf12, C1R, C1orf21, C2CD3, C4orf46, C5orf22, C7orf57, CABLES2, CALML4, CAMK1, CAMK4, CAMKK1, CAMSAP2, CAPN2, CARS2, CASS4, CAST, CBFB, CCDC136, CCDC43, CCDC78, CCN3, CCND1, CCP110, CCSER1, CCT2, CDC45, CDC6, CDCA7L, CDHR1, CDK15, CDK4, CDON, CDT1, CELF2, CENPA, CENPI, CENPK, CENPM, CENPP, CEP19, CFAP410, CFAP61, CHAC2, CHAF1A, CHORDC1, CHPT1, CHRD, CHRM4, CIPC, CISD2, CKAP2L, CLDN14, CLDND1, CLGN, CLN6, CNKSR2, CNNM1, CNNM2, CNTN3, COL28A1, CORO1C, CPA6, CPEB1, CPEB3, CRACD, CRACR2B, CRISPLD1, CRY1, CRYAB, CTSF, CXADR, CXCL12, CYP17A1, CYP2C9, CYP2U1, CYP3A4, CYP3A7, DAGLA, DCHS2, DCK, DCLK2, DDC, DDHD1, DDIT4L, DEFB1, DEXI, DFFA, DHRS9, DIRAS2, DLGAP1, DLX2, DMBX1, DMRT1, DNAH2, DOK4, DOK7, DPY19L2, DR1, DSCC1, DTL, DTNBP1, DUOXA1, DUSP19, DUSP6, DUSP8, DUSP9, DVL2, DYNC2H1, DYRK3, E2F2, E2F8, EEF2K, EFR3B, EGR1, EIF4E3, EIF5A2, ELOC, ELOVL4, EML5, EMP2, ENO2, ENPP4, ENTHD1, EPHA4, EPHA5, EPOR, EPS15L1, EVI5, EXOSC3, F3, FAM114A1, FAM117B, FAM124A, FAM13C, FAM161A, FAM171B, FAM222A, FAM241B, FAM53B, FAM81A, FAM86B1, FAM89A, FANCB, FANCE, FAR1, FAXC, FBLN2, FBXL16, FBXL7, FBXO10, FBXO27, FBXW2, FGF2, FLCN, FN3KRP, FNDC4, FOSB, FOXRED2, FREM2, FRRS1, FRY, FSTL3, FUT9, FZD1, G0S2, GAB1, GALM, GALNT18, GBX2, GCKR, GCNT4, GDA, GDPD3, GEM, GINS2, GINS4, GIPR, GJA3, GK, GLE1, GLIS1, GLS, GM2A, GMPR, GNAL, GNE, GNG2, GOPC, GPBAR1, GPD2, GPER1, GPNMB, GPR146, GPR156, GPR157, GPR161, GPR52, GPRASP3, GPRC5A, GPRIN3, GRB14, GREB1, GRHL1, GRHPR, GSR, GUCY1A1, GUCY1B1, GXYLT1, GYG1, H1-1, H2AC21, H2BC13, H2BC18, H3C12, H4C8, HABP2, HAGHL, HAUS3, HERC1, HES2, HNF4A, HNRNPA0, HNRNPF, HRH2, HS2ST1, HS3ST1, HS6ST1, HSBP1L1, HSD17B14, HSD3B7, HSPA14, HTR3A, HYCC2, ICOSLG, IFIT2, IGDCC3, IGFBP1, IKZF5, IMPA2, INPP5E, INSYN2A, IP6K3, IQGAP2, IQSEC1, IRF2BPL, IRX2, IRX3, IRX6, ISG20, ITGAX, ITGBL1, ITK, ITPK1, ITPKB, ITPR1, JAZF1, KBTBD8, KCNH2, KCNIP3, KCNIP4, KCNJ12, KCNK9, KCTD5, KHK, KIT, KLHL21, KLHL4, KLHL8, KPNA3, KREMEN2, KRT222, LAGE3, LAMA1, LCOR, LCORL, LDLRAD3, LEPROTL1, LGI3, LIN7C, LIN9, LINS1, LMX1B, LRCH2, LRRC4, LRRC58, LRRC75A, LRRC8C, LSM5, LUZP2, LYPD6, LYSET, MAN1A1, MAP2K6, MAPRE2, MAST1, MAT1A, MCF2L, MCIDAS, MCM10, MCM2, MCM4, MCM5, MCM6, MCM7, MCOLN1, MED12L, MED21, MED30, MEI1, MELTF, MFSD1, MFSD2A, MID1IP1, MID2, MIOX, MIS18A, MMD, MMGT1, MMP1, MMS22L, MOB1A, MREG, MSH2, MSH6, MTFR2, MTPAP, MTRR, MTURN, MYLK, MYO18A, MYO7B, MZT1, NAA16, NAA50, NAB2, NCS1, NECAB1, NEMP1, NEMP2, NEURL1, NIM1K, NIPA1, NMRK2, NPFFR2, NR1D1, NR1D2, NR1H4, NRGN, NSL1, NXPE3, OLFML2A, ONECUT1, ORC1, ORC5, OSBPL6, OSGIN1, OTUD1, OXCT1, P2RX5, PABIR1, PAQR5, PARD6B, PARM1, PAX2, PBK, PCDH1, PCGF1, PCYT1B, PDE1B, PDE7A, PDIA6, PDIK1L, PDP2, PDZRN3, PELI2, PEPD, PER1, PER3, PFKFB3, PGR, PHC3, PHEX, PHF13, PHF7, PHLDA1, PIERCE1, PIGA, PIK3AP1, PIM1, PIM3, PKIB, PLCD1, PLCL1, PLD6, PLEKHA6, PLEKHM1, PLEKHO1, PLK4, PLPPR5, PNLIPRP3, PNPLA7, POLR3K, POPDC3, PPARGC1A, PPIF, PPME1, PPP1CC, PPP1R16B, PRKAG2, PRKAR2B, PRKCH, PRLR, PRMT2IP, PRR5, PRR5L, PRSS35, PTEN, PTGES, PTP4A3, PTPN11, PTPN22, PTPRJ, PYGO1, RAB32, RAB36, RAB38, RAB3IL1, RAB7A, RAD51AP1, RAD54L, RAD9A, RADX, RAET1E, RALGDS, RASGRP3, RBBP4, RBL1, RDH10, RECQL4, RELT, REPS1, REST, RFC3, RFC5, RGS22, RHOBTB2, RIF1, RIMBP2, RMC1, RNASEL, RNF125, RNF166, RNFT2, RORA, RPP25, RPS6KA5, RRAGD, RRM2, RSBN1L, RSPO3, RTKN2, RTL9, RTN4R, RTN4RL2, SALL1, SALL2, SAMD11, SAMD8, SBF1, SCARB1, SCIN, SEC23B, SEMA3D, SEPHS2, SEPTIN3, SERAC1, SH3BP5, SH3PXD2A, SH3PXD2B, SH3RF3, SHANK1, SHISA3, SHPK, SIVA1, SKIDA1, SLAMF7, SLBP, SLC10A2, SLC12A9, SLC15A4, SLC16A7, SLC17A3, SLC19A1, SLC19A2, SLC19A3, SLC20A1, SLC22A11, SLC23A2, SLC25A10, SLC25A16, SLC25A18, SLC25A25, SLC25A30, SLC25A48, SLC25A51, SLC26A1, SLC29A1, SLC2A2, SLC30A4, SLC30A9, SLC37A2, SLC38A6, SLC3A1, SLC43A3, SLC44A4, SLC45A2, SLC47A1, SLC51B, SLC5A10, SLC60A2, SLC61A1, SLC6A12, SLC6A15, SLC6A6, SLC6A8, SLC9A9, SLCO4A1, SLCO5A1, SLITRK5, SMIM1, SMTNL2, SNAPIN, SOCS3, SORBS3, SORD, SOX6, SPG21, SPIN4, SPINK1, SPNS1, SPRING1, SPSB1, SRC, SRPX, ST3GAL1, ST3GAL4, STAMBPL1, STARD5, STEAP2, STK39, STOM, STRIP2, SUCLA2, SUCNR1, SUDS3, SUN3, SV2B, SYNM, SYT3, SYT7, TAGAP, TAL1, TANGO2, TBC1D14, TBC1D30, TBX2, TBXAS1, TCN2, TEX15, TEX2, TGFBR3, THBS2, THOC7, THUMPD3, TIMM8A, TIPIN, TK1, TM4SF18, TM4SF19, TMED7, TMEM192, TMEM201, TMEM255A, TMEM273, TMEM33, TMEM38B, TMEM65, TMEM70, TMPPE, TMT1A, TMT1B, TMTC3, TNFAIP6, TNFRSF11A, TNK2, TNS2, TOB1, TOGARAM2, TOMM40, TONSL, TOR3A, TP53INP1, TP73, TPPP, TRIM3, TRIM63, TRIM71, TRPA1, TRPV2, TSEN2, TSPAN17, TUB, TUBB2A, TUBB2B, TVP23B, TXN, UAP1L1, UBE2D1, UBE2R2, UBE2S, UBE2U, UBTD2, UCK1, UGT8, ULK3, USF2, USP2, USP37, UST, VPS18, WDR76, WDSUB1, WDTC1, WHRN, XRCC2, XTBD1, YAP1, YWHAE, ZDHHC7, ZIC5, ZNF141, ZNF25, ZNF367, ZNF385D, ZNF441, ZNF483, ZNF507, ZNF57, ZNF620, ZNF678, ZNF680, ZNF681, ZNF695, ZNF703, ZNF705A, ZNF714, ZNF775, ZNF90, ZP1

Column: 44321_2025_221_MOESM3_ESM.xlsx-Up_UOK109-Gene_name
Genes (544): AARS1, ABAT, ABCC3, ABCC9, ABTB1, ACHE, ACKR4, ACSM1, ACSM2B, ACSM3, ADAM19, ADAMTS12, ADAMTS15, ADAMTS18, ADAMTS3, ADAMTS6, ADCK1, ADCY8, ADGRF1, ADORA2B, ADRB2, ADTRP, AFAP1L2, AGMO, AICDA, AJAP1, AKR1D1, ALDH1B1, ALDH1L2, ALKBH2, ALOX5, ALOX5AP, ALS2CL, AMT, ANK3, ANKRD13B, ANKRD2, ANKRD24, ANKRD31, ANKRD34B, ANKZF1, ANXA3, AP3B2, APCDD1L, APLF, APOL6, ARHGDIB, ARHGEF16, ARHGEF38, ARL14, ARMH4, ARSD, ASB2, ASNS, ATF3, ATF4, ATL1, ATOSB, ATP8B1, ATP8B4, ATP9A, B3GNT3, B3GNT7, BANK1, BCAM, BCAS3, BCL2A1, BFSP1, BLTP3A, BMAL1, BMF, BSN, BSPRY, BTBD8, BTG1, BTN3A3, C12orf60, C1S, C1orf116, C2CD4A, C3, C6orf132, C6orf47, C6orf58, CADM4, CALCOCO1, CARD16, CARS1, CASP1, CBLB, CBS, CCDC107, CCDC17, CCDC80, CCDC88C, CCL2, CCL20, CCN2, CCNG2, CD83, CDC42BPG, CDH1, CDH17, CDKN1C, CEACAM1, CEACAM19, CEBPB, CELSR3, CFI, CHAC1, CHGB, CHMP4C, CHPF, CITED4, CLDN7, CLEC4E, CLIC4, CLIC5, CLSTN3, CNN2, COL13A1, COL1A1, COL24A1, COL4A1, COL4A5, COL5A2, CPM, CRB3, CRISPLD2, CSF2, CSGALNACT1, CTDSP2, CTH, CTSE, CTSO, CX3CL1, CXCL1, CXCL3, CXCL8, CYB561, CYTH1, CYTH3, DACH1, DCP2, DDR1, DENND6B, DEPP1, DEPTOR, DISP2, DNAJB4, DNAJC12, DNM3, DRC10, DYRK1B, DYSF, EAPP, EBI3, EDN1, EDN2, EFNA1, EPCAM, EPDR1, EPS8L1, ERBB3, ERP27, ESR1, ESRP1, ETHE1, ETV1, EVC, EVI5L, F11R, FAAH2, FABP6, FAM131B, FAM241A, FAT4, FBLIM1, FBN1, FGF1, FGF18, FGFR2, FHDC1, FMO4, FOLR1, FOXO1, FRAS1, FSBP, GABBR2, GBP1, GBP2, GBP3, GDAP1, GFOD1, GGACT, GIMAP2, GJB2, GJB4, GLIPR1, GLS2, GLYATL1, GNG4, GOLGA7B, GPC6, GPCPD1, GPR158, GPR87, GPRC5C, GPRIN2, GPT2, GSAP, GSDMB, H1-0, HDAC5, HMGA2, HNMT, HOOK2, HRK, HYAL3, HYDIN, ICA1, IFI44, IFI44L, IFIH1, IFNAR2, IGF2BP1, IKZF2, IL17RB, IL18, IL18R1, IL1R2, IL20RB, IL32, IL4I1, INAVA, INHBA, INSR, INSYN2B, IRAK2, ISL1, ITGAM, ITGB2, ITGB4, ITPR2, JDP2, JMY, JPH2, JUP, KCNJ6, KCNK3, KCNK6, KEL, KIAA0040, KIAA0513, KIF12, KIF21B, KLC4, KLF4, KLF7, KLF8, KLF9, KLHDC9, KLHL24, KLHL30, KLKB1, KRT15, KRT18, KRT19, KRT7, LAMB3, LAT2, LCA5, LCP1, LHX1, LIMD2, LIPG, LIPH, LMBR1L, LMCD1, LOXL1, LPAR6, LRG1, LRP1, LRP11, LRRC31, LRRC49, LTB, LTBP2, LYRM9, MAGEH1, MAGI1, MAP10, MAPK10, MAPK11, MAPK8IP2, MAPK8IP3, MARCHF4, MARVELD2, MEST, MIA2, MKNK2, MMP11, MMP13, MMP14, MMP15, MMP24, MPZL2, MPZL3, MR1, MST1R, MTHFD2, MXD4, MYD88, MYO16, MYOM2, NALF2, NATD1, NEB, NEDD9, NFE2L1, NFE2L3, NFIL3, NFKB2, NHSL1, NKAIN4, NLRP2, NME7, NRK, NTM, NTN4, NUAK2, NUPR1, ODAPH, OFD1, OPHN1, PAK3, PAPPA2, PARP3, PATL2, PBXIP1, PCDHA11, PCDHA13, PCDHAC1, PCDHB14, PCDHB2, PCDHGB4, PCED1B, PCK2, PCMTD1, PDCD1LG2, PDE7B, PDGFB, PDGFRB, PDZK1IP1, PGM2L1, PHGDH, PIK3IP1, PIK3R1, PJVK, PKHD1, PKIA, PLA2G4C, PLA2G6, PLAC1, PLAG1, PLAT, PLEKHG1, PLEKHH1, PLLP, PLXDC2, POU5F1, POU6F2, PPFIA3, PPIL6, PPL, PPM1E, PPM1L, PPM1M, PPP1R1C, PPP2R5B, PRKAB2, PRKCQ, PSAT1, PSD4, PSG4, PSKH1, PSORS1C1, PSPH, PTAFR, PTCH1, PTGER4, PTGES3L, PTPN21, PTPRB, PTPRH, PTX3, PXDNL, PXK, PYCR1, RAB3B, RAB9B, RAP1GAP, RASAL1, RASSF4, RELL2, REPS2, RETREG1, RGL3, RGS9, RHBDF2, RIGI, RMND5A, RNF144B, RNF41, RPS6KA2, RTN2, RTP4, RYR2, RYR3, SAA1, SAA2, SACK1H, SAMD12, SCARF1, SCEL, SCML1, SCN2A, SCN3B, SDCCAG8, SEMA3E, SEMA5A, SEMA7A, SERPINA1, SESN2, SEZ6L2, SFN, SGPP2, SH2D3A, SH3BGRL2, SHH, SHISAL1, SLC10A5, SLC12A3, SLC16A4, SLC16A9, SLC1A4, SLC22A3, SLC29A2, SLC2A12, SLC35G2, SLC38A4, SLC68A1, SLC6A9, SLC7A11, SLC8B1, SLCO1A2, SLIT2, SLPI, SMCR8, SNAI2, SOCS2, SORBS2, SPATA6L, SPHK1, SPINT1, SPINT2, SPIRE2, SPSB3, SPTBN5, SPX, ST6GAL1, STC2, STK31, STMN3, STOML1, SUSD4, SVIL, SYNPO2, SYT1, SYTL1, TAPBPL, TBC1D3F, TCP11L2, TENM2, TES, TGFB1I1, TGIF2, TGM4, THBS3, THSD7A, TJP3, TLE4, TLR1, TLR2, TM7SF2, TMEM121B, TMEM130, TMEM184A, TMEM198, TNC, TNFRSF10C, TNFRSF9, TNFSF15, TOP3A, TRAF1, TRANK1, TRIB1, TRIB3, TRIM2, TRIM9, TRPC4, TSPAN18, TSPAN2, TSTD1, TTLL3, TUFT1, ULBP1, UNC13A, UNC5CL, VAMP5, VDR, VGF, VSIG1, WARS1, WDR45, WEE1, WNT2B, WSB1, XKR4, XKR7, YARS1, YPEL2, YPEL3, ZBED2, ZC3H12A, ZFP69B, ZMAT1, ZNF185, ZNF302, ZNF334, ZNF354A, ZNF469, ZNFX1, ZSWIM4

Column: 44321_2025_221_MOESM3_ESM.xlsx-Up_UOK109-Ensembl_Gene_ID
Genes (542): AARS1, ABAT, ABCC3, ABCC9, ABTB1, ACHE, ACKR4, ACSM1, ACSM2B, ACSM3, ADAM19, ADAMTS12, ADAMTS15, ADAMTS18, ADAMTS3, ADAMTS6, ADCK1, ADCY8, ADGRF1, ADORA2B, ADRB2, ADTRP, AFAP1L2, AGMO, AICDA, AJAP1, AKR1D1, ALDH1B1, ALDH1L2, ALKBH2, ALOX5, ALOX5AP, ALS2CL, AMT, ANK3, ANKRD13B, ANKRD2, ANKRD24, ANKRD31, ANKRD34B, ANKZF1, ANXA3, AP3B2, APCDD1L, APLF, APOL6, ARHGDIB, ARHGEF16, ARHGEF38, ARL14, ARMH4, ARSD, ASB2, ASNS, ATF3, ATF4, ATL1, ATOSB, ATP8B1, ATP8B4, ATP9A, B3GNT3, B3GNT7, BANK1, BCAM, BCAS3, BCL2A1, BFSP1, BLTP3A, BMAL1, BMF, BSN, BSPRY, BTG1, BTN3A3, C12orf60, C1S, C1orf116, C2CD4A, C3, C6orf132, C6orf47, C6orf58, CADM4, CALCOCO1, CARD16, CARS1, CASP1, CBLB, CBS, CCDC107, CCDC17, CCDC80, CCDC88C, CCL2, CCL20, CCN2, CCNG2, CD83, CDC42BPG, CDH1, CDH17, CDKN1C, CEACAM1, CEACAM19, CEBPB, CELSR3, CFI, CHAC1, CHGB, CHMP4C, CHPF, CITED4, CLDN7, CLEC4E, CLIC4, CLIC5, CLSTN3, CNN2, COL13A1, COL1A1, COL24A1, COL4A1, COL4A5, COL5A2, CPM, CRB3, CRISPLD2, CSF2, CSGALNACT1, CTDSP2, CTH, CTSE, CTSO, CX3CL1, CXCL1, CXCL3, CXCL8, CYB561, CYTH1, CYTH3, DCP2, DDR1, DENND6B, DEPP1, DEPTOR, DISP2, DNAJB4, DNAJC12, DNM3, DRC10, DYRK1B, DYSF, EAPP, EBI3, EDN1, EDN2, EFNA1, EPCAM, EPDR1, EPS8L1, ERBB3, ERP27, ESR1, ESRP1, ETHE1, ETV1, EVC, EVI5L, F11R, FAAH2, FABP6, FAM131B, FAM241A, FAT4, FBLIM1, FBN1, FGF1, FGF18, FGFR2, FHDC1, FMO4, FOLR1, FOXO1, FRAS1, FSBP, GABBR2, GARS1, GBP1, GBP2, GBP3, GDAP1, GFOD1, GGACT, GIMAP2, GJB2, GJB4, GLIPR1, GLS2, GLYATL1, GNG4, GOLGA7B, GPC6, GPCPD1, GPR158, GPR87, GPRC5C, GPRIN2, GPT2, GSAP, GSDMB, H1-0, HDAC5, HMGA2, HNMT, HOOK2, HRK, HYAL3, HYDIN, ICA1, IFI44, IFI44L, IFIH1, IFNAR2, IGF2BP1, IKZF2, IL17RB, IL18, IL18R1, IL1R2, IL20RB, IL32, IL4I1, INAVA, INHBA, INSR, INSYN2B, IRAK2, ISL1, ITGAM, ITGB2, ITGB4, ITPR2, JDP2, JMY, JPH2, JUP, KCNJ6, KCNK3, KCNK6, KEL, KIAA0040, KIAA0513, KIF12, KIF21B, KLC4, KLF4, KLF7, KLF8, KLF9, KLHDC9, KLHL24, KLHL30, KLKB1, KRT15, KRT18, KRT19, KRT7, LAMB3, LAT2, LCA5, LCP1, LIMD2, LIPG, LIPH, LMBR1L, LMCD1, LOXL1, LPAR6, LRG1, LRP1, LRP11, LRRC31, LRRC49, LTB, LTBP2, LYRM9, MAGEH1, MAGI1, MAP10, MAPK10, MAPK11, MAPK8IP2, MAPK8IP3, MARCHF4, MARS1, MARVELD2, MEST, MKNK2, MMP11, MMP13, MMP14, MMP15, MMP24, MPZL2, MPZL3, MR1, MST1R, MTHFD2, MXD4, MYD88, MYO16, MYOM2, NAA80, NALF2, NEB, NEDD9, NFE2L1, NFE2L3, NFIL3, NFKB2, NHSL1, NKAIN4, NLRP2, NME7, NRK, NTM, NTN4, NUAK2, NUPR1, ODAPH, OFD1, OPHN1, PAK3, PAPPA2, PARP3, PATL2, PBXIP1, PCDHA11, PCDHA13, PCDHAC1, PCDHB14, PCDHB2, PCDHGB4, PCED1B, PCK2, PCMTD1, PDCD1LG2, PDE7B, PDGFB, PDGFRB, PDZK1IP1, PGM2L1, PHGDH, PIK3IP1, PIK3R1, PJVK, PKHD1, PKIA, PLA2G4C, PLA2G6, PLAC1, PLAG1, PLAT, PLEKHG1, PLEKHH1, PLLP, PLXDC2, POU5F1, POU6F2, PPFIA3, PPIL6, PPL, PPM1E, PPM1L, PPM1M, PPP1R1C, PPP2R5B, PRKAB2, PRKCQ, PSAT1, PSD4, PSG4, PSKH1, PSORS1C1, PSPH, PTAFR, PTCH1, PTGER4, PTGES3L, PTPN21, PTPRB, PTPRH, PTX3, PXDNL, PXK, PYCR1, RAB3B, RAB9B, RAP1GAP, RASAL1, RASSF4, RELL2, REPS2, RETREG1, RGL3, RGS9, RHBDF2, RIGI, RMND5A, RNF144B, RNF41, RPS6KA2, RTN2, RTP4, RYR2, RYR3, SAA1, SAA2, SACK1H, SAMD12, SARS1, SCARF1, SCEL, SCML1, SCN2A, SCN3B, SDCCAG8, SEMA3E, SEMA5A, SEMA7A, SERPINA1, SESN2, SEZ6L2, SFN, SGPP2, SH2D3A, SH3BGRL2, SHH, SHISAL1, SLC10A5, SLC12A3, SLC16A4, SLC16A9, SLC1A4, SLC22A3, SLC29A2, SLC2A12, SLC35G2, SLC38A4, SLC68A1, SLC6A9, SLC7A11, SLC8B1, SLCO1A2, SLIT2, SLPI, SMCR8, SNAI2, SOCS2, SORBS2, SPATA6L, SPHK1, SPINT1, SPINT2, SPIRE2, SPSB3, SPTBN5, SPX, ST6GAL1, STC2, STK31, STMN3, STOML1, SUSD4, SVIL, SYNPO2, SYT1, SYTL1, TAPBPL, TCP11L2, TENM2, TES, TGFB1I1, TGIF2, TGM4, THBS3, THSD7A, TJP3, TLE4, TLR1, TLR2, TM7SF2, TMEM121B, TMEM130, TMEM184A, TMEM198, TNC, TNFRSF10C, TNFRSF9, TNFSF15, TOP3A, TRAF1, TRANK1, TRIB1, TRIB3, TRIM2, TRIM9, TRPC4, TSPAN18, TSPAN2, TSTD1, TTLL3, TUFT1, ULBP1, UNC13A, UNC5CL, VAMP5, VDR, VGF, VSIG1, WARS1, WDR45, WEE1, WNT2B, WSB1, XKR4, XKR7, YARS1, YPEL2, YPEL3, ZBED2, ZC3H12A, ZFP69B, ZMAT1, ZNF185, ZNF302, ZNF334, ZNF354A, ZNF469, ZNFX1, ZSWIM4

Column: 44321_2025_221_MOESM3_ESM.xlsx-Down_TF1-Gene_name
Genes (969): ABCA5, ABCB5, ABCD3, ABCG2, ABHD13, ABHD17C, ABHD6, ABRACL, ACADSB, ACBD3, ACOT11, ACOT12, ACP5, ACSS1, ADAMTS14, ADCY5, ADGRA2, ADGRF4, AFMID, AGT, AKIRIN1, AKT1, ALDH1L1, ALDH5A1, ALDH6A1, ALG10, ALG10B, AMDHD2, ANG, ANGPT1, ANGPTL2, ANK2, ANKFY1, ANKH, ANKRD45, ANKRD6, ANKRD9, ANO5, ANXA10, ANXA9, AP1S2, APBA1, APLN, APOE, AQP11, ARHGAP9, ARHGEF10, ARHGEF6, ARL13B, ARMCX1, ASAH1, ASAP3, ASB9, ASIP, ASPNAT, ASS1, ASTE1, ATAD2, ATAD5, ATF2, ATG10, ATP13A3, ATP1A3, ATP6V0D2, ATP6V0E2, ATP7A, ATP8B2, ATXN3, AVPI1, AZIN1, B3GNT2, BACE2, BANP, BARD1, BASP1, BCAS4, BCAT1, BCCIP, BCL2, BCO2, BEX4, BIRC5, BIRC7, BMP4, BNIP3L, BRCA1, BRI3BP, BRINP2, C14orf132, C1R, C1orf115, C1orf35, C2orf72, C2orf76, C3orf70, C4orf33, C4orf46, C5, C5orf22, C7orf57, CACNA1I, CADPS2, CALCRL, CAMK1, CAMK2N1, CAMK4, CARD16, CARS2, CAST, CBR4, CCDC121, CCDC160, CCDC43, CCDC69, CCDC74A, CCDC74B, CCDC78, CCDC85B, CCNE1, CCSER1, CDC45, CDCA7, CDCA7L, CDK1, CDK15, CDKL2, CDKN2C, CDKN3, CDON, CDT1, CELF2, CENPA, CENPK, CENPM, CENPP, CENPQ, CENPU, CEP19, CERS1, CETN3, CFAP300, CFAP61, CH25H, CHAC2, CHDH, CHLSN, CHMP2B, CHN1, CHORDC1, CHRM4, CHRNA7, CHST13, CHST6, CIAO2A, CISD2, CKS2, CLCN4, CLDND1, CLGN, CLN6, CMPK2, CNKSR2, CNTN3, COL14A1, COL22A1, COL28A1, COL5A2, COLGALT2, COMMD8, COPZ2, COQ7, COX17, CPA6, CPEB1, CPVL, CR1L, CR2, CRACR2B, CREG1, CRELD1, CRIPT, CRISPLD1, CROCC, CTHRC1, CTSF, CTSL, CTTN, CXCL12, CXCL14, CXCL16, CYBRD1, CYP2U1, DBI, DCDC1, DCHS2, DCK, DCLRE1A, DDC, DDN, DEFB1, DENND2A, DEPDC1, DEXI, DHFR, DHRS4, DHRS9, DIO2, DIPK2A, DIRAS2, DKK1, DMBX1, DMRT1, DMRT2, DNAAF11, DNAJC12, DNMT3L, DOCK11, DOHH, DOK4, DOK5, DPF1, DPYS, DSCC1, DSN1, DUOXA1, DUSP19, DUT, DYNC1I1, DYNC2H1, E2F2, E2F8, EBAG9, EDARADD, EEIG2, EFCAB10, EFCAB7, EFNB1, EIF4E, EIF4E3, EIF5A2, ELAPOR2, ELOVL4, ELOVL7, EME1, EML6, EMP2, ENDOD1, ENKD1, ENO2, ENO4, ENPP1, ENPP2, ENPP3, ENPP4, ENPP5, ENTHD1, ENTPD1, EPHA4, EPHA5, EPHX2, EPOP, EPOR, ERI2, ESCO2, EVI5, EXO1, F2R, F3, FAAP24, FABP4, FAM110B, FAM111B, FAM114A1, FAM13C, FAM151B, FAM161A, FAM171B, FAM229B, FAM53B, FAM81A, FANCI, FAR1, FAT2, FAT3, FBXO10, FBXO15, FBXO25, FCRLB, FGF2, FIG4, FIGNL1, FLT3, FLYWCH2, FMO5, FN3KRP, FPGT, FRRS1, FRY, FRZB, FSTL4, FZD1, FZD8, G0S2, G2E3, GAB1, GABARAPL2, GABRQ, GALM, GALNT18, GALNT3, GAREM2, GASK1B, GATM, GBX2, GCNT3, GFM1, GGH, GINS2, GINS4, GK, GKAP1, GLE1, GLIS1, GLUD2, GMFG, GMPR, GNAL, GNAZ, GNB5, GOPC, GPBAR1, GPD2, GPM6B, GPNMB, GPR146, GPR156, GPR85, GPRASP2, GPRASP3, GPRIN3, GRAMD1B, GRAMD1C, GREB1, GRHL1, GRIA4, GRK3, GRN, GUCY1A1, GUCY1B1, GXYLT1, GXYLT2, GYG2, H1-5, H2AC13, H2AC21, H2AC25, H2AX, H2AZ1, H2BC13, H2BC14, H2BC17, H2BC18, H2BC21, H2BC26, H2BC3, H3C1, H3C11, H3C12, H3C13, H3C2, H4C1, H4C2, HABP2, HADH, HAGHL, HAUS5, HCFC1R1, HDAC11, HDAC5, HDGFL3, HERC5, HEXB, HINT3, HLA-DMA, HLA-DRA, HLF, HMGB3, HMGN2, HMMR, HNRNPA0, HNRNPF, HNRNPLL, HOGA1, HOXB13, HOXD8, HOXD9, HPF1, HPSE, HRH2, HRK, HSBP1L1, HSD11B2, HSD17B2, HSD17B7, HSPA1B, HSPA2, HSPE1, HTR3A, HUNK, HYCC1, HYKK, IER3IP1, IFIT1, IFT80, IFTAP, IGDCC3, IGFBP1, IGFBP6, IL11RA, IL20RA, IL21R, IL22RA1, IL34, INSYN1, INTS13, IQCH, IQGAP2, IRX3, IRX6, ISG20, ISM1, ISOC1, ITGA4, ITGAX, ITK, ITPKB, JAKMIP1, JAM3, JDP2, KALRN, KBTBD3, KCNH2, KCNIP4, KCNJ11, KCNJ12, KCNK1, KCNK9, KCNV1, KCTD12, KCTD16, KCTD5, KGD4, KHK, KIAA1586, KIF26A, KIF26B, KIF5C, KIF6, KIF7, KLF15, KLF2, KLHL2, KPNA7, KREMEN2, KRT10, LAGE3, LAMA1, LAMA4, LCN2, LENG1, LEPROTL1, LGI3, LHX2, LIG1, LIN7C, LMO4, LMX1B, LONP1, LPL, LRCH2, LRP3, LRRC32, LRRC34, LRRC4, LRRC45, LRRC58, LRRC75A, LRRCC1, LRRIQ3, LRRN1, LRRN3, LRTOMT, LSM3, LSM5, LUM, LUZP2, LXN, LY96, LYNX1, LYPD6, LYSET, LZIC, MACROH2A2, MAD2L1, MAGEE1, MAN1A1, MAP2K6, MAP3K12, MAP9, MAPK4, MAPRE2, MASP1, MAST1, MAT1A, MBOAT2, MCF2, MCIDAS, MCM10, MCM2, MCM3, MCM4, MCM5, MCM6, MCM7, MCOLN2, MED12L, MED21, MED30, MELTF, MFSD1, MGARP, MGAT4A, MGAT5, MGST3, MID1, MID1IP1, MIS18A, MME, MMGT1, MMP16, MMP2, MMP9, MND1, MNS1, MOB1A, MPND, MPP2, MRM1, MRO, MRPL35, MRPL40, MRPS26, MSH2, MSH6, MSX1, MUTYH, MX2, MXD3, MYB, MYCT1, MYH15, MYO18A, MYOM2, MYOZ3, MZT1, NAA16, NASP, NCALD, NDRG4, NEBL, NEIL3, NEMP2, NEURL1, NEURL1B, NHERF1, NINJ2, NIPA1, NIPAL3, NLRP11, NMU, NPC2, NPHP1, NPPC, NPY4R, NPY5R, NRGN, NRIP3, NSL1, NT5M, NUDT1, NUDT10, NUDT16L1, NUDT2, NUDT7, NUF2, OGDHL, ORC6, OSBPL6, OSGIN1, OSTF1, OSTM1, OTUD1, OTULINL, OVGP1, OXCT1, OXGR1, PAIP2B, PALD1, PALM, PAM, PAQR3, PASK, PBK, PCLAF, PCNA, PCOLCE2, PCSK1, PCYOX1L, PDE1B, PDGFD, PDGFRL, PDIA6, PDLIM3, PDZRN3, PECR, PEX11A, PFKL, PGR, PHEX, PHGDH, PIERCE1, PIK3AP1, PIK3IP1, PKD1, PKHD1L1, PKIB, PKMYT1, PLA1A, PLCD1, PLCE1, PLCG2, PLCL1, PLD1, PMP22, PNLIPRP3, POLD1, POLR3K, POMP, POPDC2, POU3F2, PPEF1, PPFIA4, PPFIBP2, PPID, PPM1E, PPM1H, PPP1CC, PPP1R16B, PPP1R26, PPP1R3C, PPP1R3G, PPP2R2B, PPY, PRDM6, PRDX3, PRELID3B, PREX1, PRIMPOL, PRKAR2B, PRKCE, PRKCH, PRKG1, PROCR, PROK2, PROS1, PRPS2, PRR5, PRUNE2, PSIP1, PSMC3IP, PTEN, PTGES, PTH1R, PTPN11, PXMP4, PXYLP1, RAB2A, RAB32, RAB33B, RAB38, RAB6B, RAD51AP1, RADX, RAET1E, RAET1G, RAI2, RARB, RARRES1, RASGRP1, RASGRP3, RASL11A, RB1CC1, RBIS, RBL1, RBPMS2, RCN2, RDM1, RECQL4, REEP1, RET, RFC3, RFC5, RGN, RGS16, RGS2, RGS4, RHOBTB2, RIDA, RIMBP2, RIMS2, RMC1, RMI2, RNASEH2B, RNASEL, RNF125, RNF166, RNFT2, ROM1, RORA, RPA3, RPE, RPL39L, RPP25, RRAGD, RRM1, RRM2, RSBN1L, RTL9, RTN4R, RUMY1, RUMY2, RUMY4, SALL2, SAMD11, SAMD15, SAMD5, SCARB1, SCD5, SCIN, SCOC, SCPEP1, SCUBE2, SEC23B, SELENOH, SELENOP, SEMA3D, SEMA3E, SEPHS2, SEPTIN3, SEPTIN5, SERGEF, SERTAD4, SFRP4, SGO2, SGTB, SH3BP5, SHISA3, SIPA1, SIVA1, SKAP2, SKIC3, SLAIN1, SLAMF7, SLC15A4, SLC18B1, SLC19A2, SLC19A3, SLC22A11, SLC22A17, SLC23A2, SLC25A18, SLC25A27, SLC25A42, SLC27A2, SLC2A13, SLC2A2, SLC30A9, SLC35A3, SLC37A2, SLC39A11, SLC40A1, SLC45A2, SLC47A1, SLC6A15, SLC6A17, SLC9A2, SLC9A4, SLC9A9, SLCO5A1, SLF1, SLF2, SLITRK5, SLX9, SMAD6, SMAD9, SMCHD1, SMCO4, SMIM1, SMIM14, SMIM30, SMPD1, SMPDL3A, SMPDL3B, SNAPIN, SNX22, SORBS3, SORD, SPA17, SPAG16, SPC25, SPIN2A, SPIN4, SPOCK1, SPON2, SPRING1, SPX, SRPX, SS18L2, ST14, ST3GAL4, STAMBPL1, STEAP2, STON1, STOX2, STX12, SUCLA2, SUCNR1, SUDS3, SULT1C2, SUN3, SUSD5, SV2B, SVEP1, SYNM, SYT11, SYTL2, SYTL4, TAF9B, TAGAP, TANGO2, TBC1D30, TCEAL3, TCEANC2, TCIRG1, TCN2, TDP2, TDRD3, TEDC2, TEX15, THAP10, THOC7, THUMPD3, TIMM8A, TIPE3, TIPIN, TK1, TLCD4, TLL1, TLR3, TM4SF4, TM6SF1, TMA7, TMCC2, TMED7, TMEM106C, TMEM107, TMEM121, TMEM192, TMEM231, TMEM255A, TMEM273, TMEM37, TMEM38B, TMEM68, TMEM70, TMEM71, TMEM87B, TMEM98, TMT1A, TMT1B, TMTC3, TNFRSF11A, TNFSF13B, TOM1L2, TONSL, TOR3A, TP53INP1, TPPP, TRABD2A, TRAM1L1, TRAPPC6A, TRIM36, TRIM45, TRIM63, TRMT1L, TRPM6, TRPV2, TSHZ1, TSPAN17, TTC39B, TTPA, TTYH2, TUB, TVP23B, TWSG1, TXK, TXNDC16, UBE2D1, UBE2W, UFL1, UGT3A2, UGT8, UMAD1, UNG, UPK1B, UQCC3, USP18, USP51, UST, VASH2, VLDLR, VNN1, VNN2, VPS41, VSIR, VSTM4, VWA5A, WDHD1, WDR17, WDR31, WDR54, WDR76, WDSUB1, WNK2, WNT10A, XK, XTBD1, YIPF6, ZBED8, ZCCHC9, ZDHHC11B, ZDHHC13, ZDHHC23, ZDHHC7, ZGRF1, ZNF214, ZNF25, ZNF287, ZNF365, ZNF385B, ZNF396, ZNF525, ZNF546, ZNF620, ZNF681, ZNF704, ZNF730, ZP1, ZWINT
